Paper: PMC2797372
Gene lists read by software from the paper's tables and supplementary files (Rummagene). Names were converted to human gene symbols, whatever the organism studied; row order is not kept.

Column: bi901739t.nxml--channel
Caption: The scale of the problem is evident from Table **2**  Distributions of a Selection of Ca2+-Conducting ChannelsIP3RRyRTPC1TRPP2TRPM8TRPC7TRPV1TRPA1TRPML1CavNMDA receptorCNG channelP2X4 receptorpannexin-1connexinsOrai1−3nicotinic receptor
Genes (10): RYR2, PANX1, TRPM8, OCA2, TPCN1, MCOLN1, TRPA1, TRPV1, PKD2, TRPC7
